Paper: PMC11052901
Gene lists read by software from the paper's tables and supplementary files (Rummagene). Names were converted to human gene symbols, whatever the organism studied; row order is not kept.

Column: mmc1.xlsx-Details-Unnamed_11
Genes (14): IGF1R, AXL, FGFR1, PTP4A3, EGFR, JAK3, PTEN, ERBB2, ALK, INSR, FICD, PTK2, PTPRZ1, PTPN1

Column: mmc1.xlsx-Details-Unnamed_12
Genes (19): STAT3, SLC5A5, NOX1, EGFR, KIF2C, ACTA1, VAV2, BAX, GRB7, CTNNA1, LEF1, PIK3R1, PRKCI, PTPN1, GRB2, VHL, CCZ1, LDHA, BSG

Column: mmc1.xlsx-Literature_compare-Unnamed_0
Genes (846): TBCE, PSME2, PABPC1, HSP90AA1, STRAP, CFL1, BTBD7, OCRL, DBN1, TRAFD1, MAGI1, SZRD1, VMO1, PALM, TARS1, MASTL, DNAI3, DLG3, SMC1A, RALA, PCSK9, B3GNT2, TPP2, NOAZFP, SHMT1, EPS15, CALR, LOXL3, EPHA1, EIF4A1, FBXL2, SLC22A15, PDE2A, PER3, ELAPOR1, CYSTM1, PRDX4, PRDX1, ZNF286A, SPC25, DPP3, UBA1, IKZF2, PDLIM1, MSANTD2, HNRNPA2B1, LHX4, PFKP, TTN, PKP2, PSENEN, SPTBN1, EPB41L2, EIF3C, RPTOR, HPRT1, LSM14A, PPP6C, CAP1, STX4, ARHGDIA, ATXN10, MAD2L1, EIF3K, VIM, NUDCD2, HSPA6, CASP3, ATP2B4, CAMKV, PCBP2, PDCD5, TMEM204, KRT18, CPNE3, ACLY, ACTBL2, SLK, CTPS1, TXNRD1, CAPRIN1, SORBS3, LDHB, KLHL11, GJB4, MPP2, LCP1, MARK2, EPHB2, SH3GL1, PDK4, ST13, SNX9, H3-3A, RELCH, EPB41, ITPKC, TXNDC5, CDKN2A, SBF1, FSD1, KIRREL1, PPP1R12A, DNM2, SIRT2, USP14, IFT74, ABI2, SLC7A2, TMOD3, CKAP5, ANXA5, CYTL1, DSP, GNL1, DORIP1, PIEZO1, EZR, DSCAML1, ATP6V0A1, RRM1, RPL5, GNAI1, SNAP29, ATR, RAD54L, DSG2, RHOG, DDX6, RP2, EPB41L3, RANGAP1, KIF1B, YWHAE, ZC3HAV1L, ETF1, HIVEP1, TFG, PRPH, IGBP1, STAT5B, ABI1, CBLL1, WDR1, RELL1, DPYSL2, ITPR3, NAP1L1, GARRE1, CNBP, EIF3L, KEAP1, STXBP1, ARF6, PRDX6, CLNS1A, M6PR, CSNK2A1, TBCB, WNK3, KRT8, ERLEC1, RAB35, VTA1, ZNF283, EIF3J, STXBP3, FSHR, PARD3, YBX1, STK24, HLA-B, AKT2, SMS, LDHAL6B, APRT, ADD2, GRHL3, RFC1, AKR1A1, MYH9, SPG11, WNT8B, EIF4H, PGD, GDI2, H2BC13, TUBB4A, PSMA5, CORO7, CCDC14, DSTN, SHCBP1L, GH2, ANXA11, PSMD9, FKBP14, NF1, TAGLN3, TTC1, NAA15, WNK2, OSTF1, SNAP23, PRKCA, UNC45A, OPN3, PGK1, PPFIBP1, MAGEA2, DYNC1H1, CSRP2, CSNK2B, CARHSP1, VCL, GLOD4, MAMDC2, WDR44, ATP1A1, ZNF248, HHATL, INSR, CAB39, ST6GALNAC5, CELF1, CPA2, PPP1R7, ADD3, CLTC, ARIH2, FLOT2, CALM1, PHPT1, PRSS53, RAB5A, PLCG1, RBBP4, BMP3, FHL1, PSMA4, CAPZA1, USP9X, AFDN, LASP1, GCG, CACNG8, CALD1, HYKK, NSD2, ADRB2, ARFGAP3, RDX, COASY, CTNNB1, UBA52, TENM3, IRS4, OLFM4, ZC3HAV1, EIF5B, TPM4, PDGFRB, PDIA6, PRPF39, WDR17, HSPA8, EVI2B, DDX46, NUDT5, SSR2, PPP2CA, COPS3, FASN, CRMP1, PCNA, HSPA5, PA2G4, ARPC3, ANXA2, PDAP1, MCTS1, ACTN4, EIF3E, AHCY, PEBP1, SIRPB1, DDX3X, EIF4G1, LPP, ACTR3B, ELOVL7, PARP1, MCF2, TAGLN2, RPS2, ENSA, ATXN2L, ERH, HECTD1, PDE4DIP, SF3B5, KPNB1, RPL18A, EHD1, EIF4B, FBLN5, SNX25, PPP1CA, PDE5A, HMGB1, UBE2M, KLB, HSPA2, BAIAP2L1, PPP1R14B, CSMD1, ATG3, ZC3H15, KCTD5, ESD, PSMC2, YY1AP1, INF2, LTA4H, METAP1, SYVN1, MRTFA, TUBA1C, HIGD1B, BASP1, EPS15L1, ATP6V1B2, LNPEP, SMAD1, RAB1A, TUBB2B, MIER1, PM20D2, SYAP1, FLG2, RAB13, RRM2, OLA1, RAB8A, AP1M1, USP34, EIF3H, ZYX, NEUROD2, KCND2, IQGAP1, GAPDH, CCT2, RAD23A, VPS35, MYL6, SLC38A2, ALDOA, KDR, SRMS, TNIK, CDC37, TMC8, CAND1, TJP2, PGAM1, DDX39A, ASNS, ADSL, EEA1, ISYNA1, PRKAR2A, LIMA1, GFPT1, TNPO1, TPD52L2, GNB2, ELOVL3, KPNA2, OR5B17, ARF1, RPS12, MAPRE1, AKT1, OCLN, MED13L, UBR4, MAP1B, TES, EIF1AX, GTF3C1, NECTIN2, TP53I3, TJP1, PAFAH1B1, FAT3, AKAP12, CCT4, CACYBP, GNA11, CADM1, RINT1, IL31RA, VCP, PTH1R, VPS26A, PFKL, CD2AP, NCBP1, IGFN1, EPPK1, AIMP2, SERBP1, PALLD, ACP1, RACK1, HSP90B1, DCTPP1, SNTB2, IFT80, SMAGP, UQCRB, ITIH5, ITGB1, TCP1, RSPH14, AP2M1, GPRC5A, RAB6A, EIF3B, FKBP1A, SF3B6, CHMP4B, IFT70A, IFIH1, CLINT1, COPS6, ACTR1A, ANXA6, CAST, ADAMTS3, CANX, GSR, OR2A12, UQCRQ, DNHD1, ARF5, ADCY10, CKAP2, STIP1, PLCB3, SLC4A2, SMAD2, ABCC4, IRAK1, VPS29, EEF1E1, FLNA, FLNB, ARHGAP42, GPR176, MYH10, EIF5A, TTC27, PRDX2, DOLK, AARS1, MYO1B, ACTN1, CSRP1, POC1A, CCKAR, NAMPT, APEX1, COPS5, SND1, CLIC4, MTMR6, PCNX3, YEATS4, CDV3, NSF, PSMD10, UBE2C, YIF1A, FKBP4, YBX3, ACOX2, IPO7, YWHAB, CCT6A, TAF7L, CALCRL, SMPD4, FYN, SULF2, RAB7A, TRAF4, CAPNS1, LRRTM3, ABCF1, PPP5C, DNAJA1, EPS8, HYOU1, DIAPH1, RUVBL1, PHC2, NUP54, FDPS, ALK, CRKL, CKB, PITPNC1, RPS9, CAPN2, CNN3, CLIC1, CCT8, CCT7, TDRD9, PGM3, PGM2, PIP5K1A, LSR, LCT, CPNE9, ELOVL1, NUGGC, RPS10, PSMA2, NUDC, IGFLR1, NEDD8, ZMIZ2, GNAI3, TRIP13, LANCL1, GC, APOBEC3C, GNB4, FANCI, H3C14, AP3D1, RPS13, HSPA4L, ADAMTS1, RPL26, HSP90AB1, RPS3, THEMIS2, KPNA6, ABCE1, PCDHGA3, GSK3A, HKDC1, KASH5, PRSS8, HCCS, CC2D1A, PDLIM5, SFR1, ATP6V0D1, EEF2, MAPK1, REPS1, EMD, CTNND1, GLG1, WLS, CYP51A1, AP1G1, CTTN, EIF3I, PRSS1, H4C1, NSFL1C, XIAP, LMTK2, KHSRP, EHD4, STT3B, ATP5F1A, NAPG, NSRP1, TRIM34, BLVRA, REN, CDC42EP4, UPP1, EPRS1, ACTR3, EEF1A1, DYNC2H1, ABCC11, HNRNPC, ERC1, PACSIN2, CCDC97, LARP1, ARHGAP21, KDM8, SLC25A13, TENM1, CMTM4, TUBA1B, POTEE, HSPA4, LY9, PAK4, DLG1, PGM1, TBCA, MYDGF, MSN, HSPA1A, YWHAG, CASK, PKM, CLIP4, ALDH1A2, HINT1, RUVBL2, NLN, EEF1D, CRHR1, TRIP6, KIF14, MIF, CAMK2D, HDLBP, FBXL17, CD46, TTC4, COL11A1, CSH1, TSN, EIF4E3, DCTN2, SPRING1, SUGT1, YWHAZ, UPF1, TFRC, SMC4, PFN1, IQGAP2, VPS13A, ARPC1A, PERP, FSCN1, HSPH1, NUP210, SKIC8, BABAM2, NIBAN1, ATIC, MAP4, CADPS, SPTAN1, CCDC47, FGFR2, FN3K, MTHFD1, ATP6V1G1, SIK3, CNN2, CAPZB, ATP1A3, LLGL1, PABPC1L, NEXN, RPL23A, UBE2K, JUP, SLC12A2, ENAH, RC3H2, ZNF433, RPS3A, SNX6, RAB14, HYPK, CALU, PTPN11, TBC1D2B, ATP6V1A, ARPIN, CNDP2, KLC1, VPS13D, HLA-A, KIF5B, TXNDC12, EIF3D, CHUK, CFAP90, MYO1D, MYL12A, ANKAR, PDPK1, KRT19, YWHAQ, PRKAA1, HSPA12A, CSK, EPHA2, CAV1, ARSG, ROCK1, FBXO39, NRP1, PSMA1, ARL6IP5, ZBTB43, BID, MLEC, DNAJC28, CCDC50, GYG1, LDHA, SH3GLB1, CPNE2, FNDC3A, EPB42, KCNH2, FKBP3, GANAB, TICRR, GLDC, ARHGAP35, COPE, PRMT5, NARS1, ACTB, TEX15, GPI, PIK3R2, BAIAP2, MPZL1, TARS3, DYNC1I2, PCBD1, EEF1B2, SPAG9, DAG1, PPP1CB, SECISBP2, DNM1L, TUBB2A, HGS, EIF3G, AP2B1, ABCD3, TMPO, UBA5, PSMF1, CD99L2, EIF2S1, GOT2, FMR1, THG1L, CARM1, LAMTOR1, RCN2, H2BC11, RAB34, PDIA3, FBXL5, KLHL4, ST8SIA3, GNAS, PTTG1IP, DCPH1, NDUFA10, DOCK11, HNRNPUL2, HK1, CLRN2, LZTR1, GCN1, YES1, KCNT1, RNF114, RFX4, ITGB2, PCBP1, BUB1B, BAG3, ZNF598, THUMPD1, GDI1, ZNF302, FGF6, TSPOAP1, PRPSAP2, PLS3, GRAPL, GSC, PLS1, PDLIM7, TTC39C, PABPC4, SCYL2, CCDC73, FZD2, CADPS2, ADAMTS18, TLN1, RAP1A, PPA1, ENO1, ANXA1, TSG101, NBAS, SLC1A5, OMD, LPGAT1, SLC1A4, INPP5K, RAN, ZNF836, ZC3H4, INTS6L, RHOA, RHEB, PTPRT, DBNL, CORO1C, MASP1, RHOC, GNAI2, AHCYL1, PGRMC1, S100A11, KCTD12, FLVCR1, BUB3, DHX9, IPO9, GSTO1, TFAP4, ZNF20, DNAJC5, ACTA2, CGRRF1
